Paper: PMC12721727
Source: Rummagene, which extracts columns of genes from supplementary tables. Genes are given as human symbols even where the study used another organism, and not in the table's order.

Column: GENR-2025-5593007-s001.xlsx-Supplementary_Table_1-Unnamed_1
Genes (530): USP3, BBS4, THAP10, ANPEP, GANC, FAM81A, OTUD7A, GRAMD2A, MAN2A2, NPAP1, SPTBN5, TRIM69, FOXB1, MAGEL2, SCAMP2, SEMA6D, CDAN1, ADAMTS17, CSPG4, RYR3, RNF111, AGBL1, RSL24D1, TMEM87A, TEX9, MAP2K1, ZSCAN29, CHSY1, BNIP2, PLA2G4D, SPINT1, AP3B2, RCCD1, SPATS1, CHRNB4, TMC3, ABHD2, HERC2, TGM7, TLNRD1, MEIS2, RASGRP1, IVD, FMN1, FBXO22, ADAM10, RHCG, CORO2B, ARHGAP11A-SCG5, SQOR, DENND4A, DPP8, TTLL13, RTF1, CA12, TM6SF1, LARP6, IMP3, FRMD5, NIPA2, GOLGA6L7, ISL2, FSD2, SPG11, CPEB1, GABRB3, TMOD3, SENP8, ARNT2, DUOXA2, RCN2, CCDC9B, NPTN, MYO5C, WHAMM, GCOM1, DAPK2, LIPC, SECISBP2L, KNSTRN, TPM1, CHRNA5, MYO5A, ZNF774, ISLR, ARHGAP11A, MYEF2, TUBGCP4, CHRNA3, SLC12A1, GJD2, ONECUT1, CATSPER2, ULK3, SIN3A, GOLGA6C, BLM, USP50, BAHD1, SNAPC5, LCTL, MNS1, LINS1, CHP1, NUSAP1, OCA2, ZFYVE19, HYKK, GOLGA8F, ANXA2, PARP16, IQGAP1, CAPN3, ALDH1A2, CALML4, ADAMTSL3, GABPB1, ADAMTS7, ACTC1, PPCDC, RHOV, NEDD4, SLC12A6, SHC4, AKAP13, IQCH, HDGFL3, PLA2G4E, PSTPIP1, EMC4, SLC30A4, HDDC3, MAPDA, ISLR2, STARD5, REC114, AQR, ELL3, GTF2A2, SNX33, CERS3, HERC1, DET1, PIAS1, PRMT2IP, TMEM62, FANCI, TTBK2, LINGO1, TP53BP1, MAPK6, ADPGK, GOLGA8N, SNRPA1, TCF12, GABRG3, JMJD7, OIP5, RLBP1, UNC13C, RAB8B, RAMAC, NEO1, NR2F2, PEX11A, CHAC1, LDHAL6B, SPRED1, GLCE, HYPK, ABHD17C, FES, SH3GL3, SLC51B, GOLGA8Q, PLIN1, HAPLN3, CLPX, TLE3, CLK3, UBL7, ZSCAN2, GOLGA8H, TJP1, SKIC8, STARD9, CTDSPL2, SCAMP5, CHD2, ASB7, POLG, FAM219B, CYFIP1, PCSK6, MESP2, MEX3B, ANKRD63, TGM5, ALDH1A3, IDH3A, LOXL1, CKMT1B, HCN4, ITGA11, SLCO3A1, CYP11A1, RORA, AQP9, BUB1B-PAK6, SCG3, MESP1, TMEM202, AP3S2, UACA, TICRR, GOLGA6D, LACTB, LTK, VPS39, PGPEP1L, MPI, BCL2A1, SLC24A1, NTRK3, NANOGP8, MEGF11, WDR72, FBXL22, RMDN3, FURIN, ATP8B4, DUOXA1, GOLGA8A, PPIP5K1, DISP2, AFG2B, VPS33B, SPPL2A, THBS1, CCDC33, HIGD2B, KLF13, SMAD6, IGF1R, APBA2, STRC, CHST14, TMED3, FAH, TIPIN, MINAR1, PIGB, IREB2, INO80, BUB1B, BLOC1S6, BTBD1, ZNF592, PAQR5, ACAN, ANP32A, LYSMD2, EIF2AK4, SNAP23, UBE3A, LRRC49, COMMD4, GOLGA6L4, DUOX2, GOLGA8T, RFX7, DIS3L, NDN, SLTM, ALPK3, DLL4, EXD1, ICE2, POTEB, NGRN, TTC23, PLA2G4F, PDE8A, SNUPN, CD276, VPS13C, CHRNA7, MRPL46, CIMAP1C, TERB2, RASL12, ZNF609, PIF1, PYGO1, ZNF106, DPH6, SLC28A2, GOLGA8S, MAP1A, CCNB2, FEM1B, CRTC3, GOLGA8M, FAM227B, ATP10A, SPG21, GCNT3, OR4M2, UNC45A, SEMA7A, TMCO5A, TIPE3, KNL1, BCL2L10, HACD3, CGNL1, ZFAND6, KIF7, GABRA5, PML, GPR176, WDR76, PHGR1, GDPGP1, GNB5, DNAJA4, ZWILCH, WDR93, TBC1D2B, TMEM266, DNAJC17, DNAAF4, CDIN1, MTMR10, GOLGA8R, PLEKHO2, SKOR1, GOLGA8O, CRABP1, CPLX3, MCTP2, SEC11A, GCHFR, NEIL1, HDC, IL16, OAZ2, TRPM7, RBPMS2, BNC1, SNX22, BMF, COPS2, IGDCC4, INSYN1, NDUFAF1, MAN2C1, CTSH, C15orf61, EHD4, ARID3B, SLC27A2, MGA, ISG20, SHF, ZNF280D, RPAP1, SCAPER, B2M, ST8SIA2, EIF3J, PLCB2, CYP19A1, CIAO2A, PRTG, GOLGA6L22, COXFA4L3, KATNBL1, KBTBD13, SMAD3, GOLGA6B, SERINC4, DUOX1, LRRC28, TMOD2, PTPN9, SH2D7, CYP1A2, CCDC32, PSMA4, CIB1, STOML1, MYO9A, RAB27A, MFGE8, EFL1, SPESP1, GREM1, HAUS2, ACSBG1, ZNF710, MORF4L1, ETFA, GOLGA6L1, TM2D3, TRIP4, GOLGA8B, PEAK1, TUBGCP5, TRPM1, GOLGA6L2, RAD51, CCPG1, RASGRF1, C15orf40, CEP152, AAGAB, CLN6, LRRK1, RPL4, MKRN3, ANKDD1A, GOLGA8J, ARHGAP11B, PDIA3, EPB42, GLDN, AP4E1, TYRO3, FBN1, PKM, ATOSA, TARS3, CSNK1G1, GATM, C15orf62, DUT, MAPKBP1, USP8, PDCD7, CEMIP, LEO1, NR2E3, EDC3, DMXL2, SYNM, CHRFAM7A, ARPIN, ANKRD34C, PATL2, PCLAF, SRP14, SELENOS, TBC1D21, ARPIN-AP3S2, UBR1, CILP, RPS27L, MAP2K5, GOLGA8K, CYP1A1, ZNF770, GALK2, TLN2, AVEN, CIB2, GOLM2, KIF23, SORD, NMB, CFAP161, VPS18, THSD4, TSLIG3B, LCMT2, MTHFS, NOP10, AEN, RPLP1, APH1B, FAN1, CSK, UBE2Q2, SLC24A5, EMC7, KLHL25, NOX5, INTS14, RGMA, GOLGA6A, MEF2A, DTWD1, CKMT1A, UBAP1L, ITPKA, MYO1E, HEXA, MINDY2, NUTM1, SAXO2, WDR73, ARIH1, JMJD7-PLA2G4B, PRC1, ENTREP2, NIPA1, GOLGA6L10, FAM174B, SV2B, ARRDC4, NRG4, PARP6, LMAN1L, LYSMD4, FSIP1, STRA6, HOMER2, IDH2, MFAP1, IGDCC3, SNX1, MTFMT, HMG20A, SEMA4B, LPCAT4, SLC28A1, TSPAN3, C2CD4B, GOLGA6L6, CCNDBP1
